Paper: PMC12722277
Source: Rummagene, which extracts columns of genes from supplementary tables. Genes are given as human symbols even where the study used another organism, and not in the table's order.

Column: 10753_2025_2353_MOESM3_ESM.xlsx-Table_S3-Unnamed_1
Genes (1314): RBMS3, FOXD4L4, DEFB108B, IFNK, ACKR2, OR10A3, CENPF, RPGRIP1, KRT78, ZNF292, IL32, CD22, PREX1, ENPP1, CDH8, KRT12, ZNF326, NTRK2, OSBPL8, KRTAP2-3, EPHA6, TNNT1, HEPHL1, MYRIP, TAS2R41, PLCB1, SASS6, PTPRQ, TAS2R30, KCNJ13, CFAP91, TRIM72, SULT2B1, KRT16, EPS8, LGALS7B, AKAP6, HSPA1B, ENO4, MAB21L4, HAS3, DUSP4, BNIPL, IGLL5, CHRDL2, DYNC2H1, IFI6, FANCM, DLX1, APOBEC2, MYEF2, RRH, ZBTB41, KRT39, CBLB, CCDC14, LTB, PRSS3, ZNF92, ALDOB, CPLANE1, ARL13B, SLC44A5, TTC21B, SPAAR, RAB40AL, TTLL7, PGLYRP4, ARHGEF38, TRPC5, DCUN1D1, GABRR2, FER, IL36G, MARCHF1, SREK1, NEMP2, PPARGC1A, ABCD2, EBF4, ZDHHC21, RASGRP4, CXCL14, CEP290, TXLNB, CPT1C, SRPX2, RUNDC3B, PRSS37, ABCA9, GLIS3, PLEKHH2, MYO1A, OR2C1, SPRR1A, SHISA9, DMXL2, LRRC49, PDGFD, HOOK1, KPRP, ZNF518A, TRIM23, OLFM1, ANKRD40CL, FAM89A, SPDYE18, RBP7, EMP3, SERPINB4, SPRR2G, LRRCC1, KRT10, KLRB1, DLX5, SEPTIN5, PRB3, CCRL2, ZNF91, SAMD9, PROX2, CYP3A7, NOSTRIN, DNAH11, CFAP58, OMD, SLC25A21, RCSD1, MCAM, PHF20L1, CEP162, KIF20B, COL4A2, VWA5B2, PSG11, DLEU7, PIP5K1B, LMO3, MAB21L1, TBX10, SPTSSB, RAPGEF4, KRT36, FGF1, LORICRIN, L1CAM, PLEKHG1, REV3L, LIPM, CPHXL, RAET1L, NKTR, EYS, CEP350, SMAD6, CYP8B1, TAS2R7, WEE2, KATNAL1, OVCH2, OR2AG2, NEXN, ADAMTS17, IRAK3, CAMP, KRR1, CFAP210, PTBP2, RO60, CHRM5, MYT1, TAS2R3, CTNNA3, USP50, GABRB1, GALNT12, PGAP1, RGPD4, GOLGA8O, EDNRB, MYOZ2, PANX2, CWC22, NAIP, GOLGA6L9, SAMD9L, WFDC5, EIF5B, CYP4F22, SCRG1, IL17RD, CEP135, LRRN1, FGF2, OR52B2, NFAT5, PP2D1, SCLT1, CKMT2, TAS2R8, TMEM130, BAZ2B, CGNL1, STXBP5L, CRNN, SYTL2, SPINK5, EGR3, ARHGAP5, PUS7L, CPLX3, STXBP6, NEK5, CEACAM5, OR52W1, TMEM86B, OGFRL1, GOLGB1, ZNF721, SACS, L1TD1, TMF1, PTCHD4, NFATC2, SDR9C7, SEMA3A, SLC10A6, DIAPH2, FILIP1L, CEP85L, PLCB4, KIF21A, SMOC1, NIN, KRT20, ECM1, CCDC181, KCNMB1, C2CD5, NEURL3, AZGP1, POU5F2, FSD1L, SRGN, LRRTM2, PMCH, PRR9, TLE6, RASSF6, SEMA6A, LTN1, PTPRN2, ANKUB1, RNF208, CIBAR1, OTULINL, INPP4B, N4BP2L2, SPEF2, DNAJB14, CREB3L1, SLURP1, DPYSL4, MRC2, RRAD, SMIM43, DCAF4L1, SPRR3, CLEC1A, ANGPTL3, S1PR2, BRWD3, KRT222, IGIP, MSTN, SLC25A2, GCSAM, LDHAL6A, LYRM7, NEMF, AXIN2, KNL1, CYFIP2, SLC16A12, HEATR9, ACADM, SMC5, RHOXF2, DDR2, FRK, CCDC38, N4BP2, CEP126, SENP6, CHST9, ATAD5, MKLN1, SBSN, STX19, ZNF654, ATP2B1, PRG4, PRH2, METRNL, LIN7B, MYH14, MIS18BP1, SOCS1, ABCC9, GSN, PNPLA1, GRAMD1B, ADAM12, BHMT2, ICE1, ADAMTSL3, N4BP2L1, GK3, FNBP1L, SDR42E2, PLEKHA5, PCDHA10, CNTRL, MIPOL1, FRMPD1, ATP8A1, ABCA5, ZIC5, GRID1, NKAIN2, SEMA6D, DCLK1, KCNRG, ATP12A, THOC2, TAS2R43, ZEB2, VGLL3, ATR, PDC, C1QL3, TM7SF2, ABTB3, NBEAL1, P4HA3, OGN, LRRC39, LRRIQ1, PCDHB16, CHIC1, RESF1, MARCKSL1, B4GALNT3, MAP9, ARG1, CDK5R1, LYPD2, ERCC6L2, MGAM2, TUBB2B, CENPK, MAOB, ADAM20, CEP152, VEPH1, CCDC146, MMS22L, KIF27, TMEM45A, SPRR2D, MYO16, GJB2, PCDHGA1, TMEM156, MX2, SLC38A11, TTN, GAS7, CCDC3, MAPK10, HMMR, VPS13C, SLC29A4, TBC1D32, PRSS51, SLC19A3, CFAP418, CACNA2D3, KLK14, ZNF107, CCM2L, REL, NEFL, CCDC196, KRT3, C3orf49, BCL2L14, KRT1, NOD2, FGF14, MT1G, MMP9, GULP1, LZTS1, SSC5D, SLF1, LY6G6C, KRT9, MME, ADAMTS16, PLA2R1, IGFL1, SPMAP2, TAS2R13, APOBEC4, RTN4RL1, KRT75, MAL, ALDH3B2, DENND1B, ENO2, CD302, C18orf54, ZC2HC1B, HSPA6, PLA2G4B, DOP1A, ADCY10, PEX5L, ARID4A, USP53, ICA1L, ADAM19, ZNF431, AQP11, NEK10, SGO2, KRT14, RB1CC1, CLCA2, SLC6A20, CD160, ADRA2B, IRGM, GPRC5B, DGAT2, CRYAB, CACNB2, CAMK4, NEK1, GNRH1, CSPP1, PRDM6, PIK3C2A, FREM3, ZFC3H1, SEZ6L2, FST, PSIP1, GSDMA, EGFL7, PCDH9, KLRK1, TRIP11, AASS, RASAL1, ANGPTL1, FSIP2, LGALS4, GRM3, PHIP, MINDY2, TUBB3, RTKN2, GRIA4, NFIA, TAS2R4, ART4, MBNL3, CSMD2, CREG2, OR10A2, PJVK, SOCS3, ROCK1, PDE5A, RGPD3, SCAF11, PDE11A, CPM, FGL2, PI3, MAP3K19, FNDC1, TEX15, FIBCD1, GRIA3, ARID4B, HIC1, USH2A, CCL21, B4GALT6, ZNF644, OR10A5, OR5K2, SYCP3, PCDHGB7, ZNF182, ESCO1, TMEM106B, NPR1, DNAJC13, IKZF2, TUBB2A, CRCT1, SHISAL2B, SAXO2, ASPN, ATOH7, LRFN1, PRDM1, TAS2R60, POLQ, CDK6, GPR151, RGS17, PIBF1, TRMT13, SLC7A11, MEIOSIN, PRSS48, ZNF37A, BRWD1, EVI2A, MPDZ, APLP1, NRCAM, CCDC171, RBM41, C21orf140, CASP8AP2, DST, PLBD1, HRK, ARC, NAT2, SOX6, KIAA0825, ZDBF2, ACP3, IFIT1B, TRPM3, C2CD4A, HOPX, HTR2B, ZNF519, PHACTR3, GIPC2, MAF, PRR36, CORIN, KLF12, JMJD1C, MTMR7, ANKRD36B, ENTREP2, CALML5, ERBB4, TAS2R31, SLC16A7, KRT6A, BIRC3, ESF1, HSPB8, OSR1, MCF2, LEMD1, OR2B2, ACKR4, KRT79, LACC1, SPINK7, PRICKLE2, LRRC19, DUS4L-BCAP29, SHOC1, DSC1, HPGDS, SPRR1B, PCM1, USP16, ZAP70, SYCP2, CAPNS2, DIO1, ZNF678, MATK, RANBP17, SERPINB3, IFI27, NSRP1, KRT15, ZNF708, SMC4, CEP295, COL18A1, ACER1, DLL3, KCTD4, KCNMB3, GOLGA7B, LRP2BP, ABCA13, SULT1E1, ZNF624, PRSS23, SUSD4, THEM5, ECM2, GPR82, TMPRSS2, TPPP3, ZNF214, SLC2A10, ABCA10, LRRC34, NR4A3, RASD1, LCNL1, NPAT, BTBD8, CBARP, LRIT3, GYPE, B3GALT2, HECTD2, ST6GALNAC5, SLTM, SIRPB2, CKAP2, PTAR1, ADAM22, RSF1, POU2AF1, HNF4G, MEX3B, RNF148, AARD, AADACL2, BCLAF1, ALX4, OR5P2, HACD4, BCAT1, C10orf62, KRABD5, MYO9A, ZFPM2, TAS2R20, SMC2, SDR16C5, ANKRD36C, PGLYRP3, GYPB, CHD1, CRISPLD2, SLC38A4, C2CD4C, C1orf146, RIMS2, MUC15, GHR, ZNF33B, VSIG10L, MKI67, CDC42BPA, IFI44L, POF1B, PCGF5, OR5P3, RDH12, AKAP11, HSPA1A, PLA2G4E, MOB1B, ADAMTS9, SHOX2, COLEC10, JUNB, C4orf17, STAR, ARL5B, DAGLA, CADM4, MANEA, CFAP206, FAT3, CENPE, HDX, SFRP5, IFITM1, USP34, TNFRSF11A, HES5, ATM, SLFN12, LUZP2, STXBP4, COL21A1, TPH1, ATOSA, HCAR1, ABCF2-H2BK1, SKIC3, TECTB, ODF2L, TAFA2, XKRX, HSD3B7, ADGRF1, PADI1, DZIP3, GSDMC, KIF6, RARB, DNAJC2, RHOXF2B, EGF, CFAP47, ZNF441, PTPN13, PZP, HMGN5, ATRX, SLURP2, CCDC18, COBLL1, CLDN20, NLRP10, KTN1, PCLO, KALRN, COL5A3, NIPAL4, CIDEB, CC2D2B, EEA1, TPR, SYNGR1, SLIT3, CCDC158, ETNK1, TMTC1, IFT80, UMAD1, EFCAB13, SPRR2B, OR6J1, DPP4, MAG, LEP, BRCA2, POLK, WBP2NL, GPR68, SLC22A2, NME9, TMEM191B, GPNMB, BPIFC, IGSF8, IRF7, CLOCK, TDO2, CERS3, SMC6, LRRIQ3, KIF5B, SETX, PDE4D, GRIK1, TEX35, ZNF141, PRPF40A, DEPDC1, DHRS3, BBX, DMXL1, GALNT13, SCN9A, RASGRP3, IFNE, TOP2B, FAR1, ZGRF1, NHSL2, TYRP1, IL36RN, NID1, PMP2, LSMEM1, AKAP9, RNF217, CAVIN2, CSF2RB, PMP22, PGF, RANBP2, TBC1D19, PRR4, CCL22, ANKRD36, DNM3, ZC3H12C, ERBIN, THSD7A, SMARCAD1, POU5F1B, RAD50, F2R, LCE3D, CERS4, GCM2, CPAMD8, BLTP1, FAM171A2, ZBTB7C, RASSF8, CIP2A, ALCAM, SLC1A6, C1orf162, USP45, SUMO4, STAG2, HAL, CTSS, CFAP44, CPA5, EYA4, SMPD3, RFX3, CHD9, CFH, CYP2C18, PPFIA3, TRPM7, KLRC3, GCC2, COCH, OR6A2, WDR17, CCDC144A, KIF14, EFNA3, IGSF10, DRC8, KMT2E, COL10A1, CD36, KIF18A, CYP3A43, SLC35A3, TNFSF15, KLRC2, OMG, TRIM61, LYNX1, IFT74, ZNF148, CHODL, UPK1B, IL7, TAS2R19, OR10A6, TTC39A, CCDC73, TUT4, ANGPT1, AMY2B, SLCO4C1, CACNB4, DOCK11, IMPG1, VPS13A, SYT2, IGSF11, TRPV3, RBM25, SLC6A2, LPA, GEN1, DNAJC15, JAK2, TERT, HEYL, CENPC, B3GAT2, MYSM1, SERPINA10, PLXNC1, ZBTB10, THBS1, CUL5, DMKN, KPNA5, ANKRD12, DEGS2, ZNF334, APOL4, PLGLB2, FLG2, KLHDC1, CR1L, PCARE, LRRC3, ID2, IRAK1BP1, SPRR2E, DOCK8, SLCO1B3, SMCHD1, KRT6C, STK31, A2ML1, IL6ST, OR7C1, SLC4A10, PKD2L2, FFAR2, PACSIN1, DDI1, NXPE1, ANKRD2, FOXD4L5, FYB1, COL6A6, TAS2R9, SORBS2, MALL, GLRA2, SLC25A36, ASIC2, DEK, LRRC7, NANOG, ZNF480, PLA2G4F, GNA14, GJD3, KRT80, ALOX12B, TEX9, KCNT2, ZNF605, GPR22, IL22RA2, LCORL, APC, BOLL, TM4SF20, APCDD1L, BHMT, SHISA2, TM6SF1, ABHD12B, ADAMTS14, CFAP99, KLK5, ZNF660, RUBCNL, GLRA1, CTAGE9, ALK, MUC5AC, EXOC5, CHI3L1, ZNF257, GJA3, PARM1, S100A9, LRG1, RRAGD, XRN1, MMP3, FA2H, ZNF267, S100A8, TACR1, S100A12, CMYA5, OR2D2, FMO5, KCNQ5, NEFM, MUC19, BRIP1, C6orf163, UGGT2, TSPAN10, PCDH15, NANOGP8, TERB1, FPGT-TNNI3K, PHF3, BAALC, ZNF33A, FAM171B, PLGLB1, NIPBL, AHI1, ATP10B, PRH1, LIPG, TDRD6, RAB40A, GPR101, BRD10, ZNF662, ANKRD20A1, DUSP6, UACA, MNS1, FAM153A, SPOCK2, CCDC192, GALNTL6, PIK3CA, ANKDD1B, KRT2, SYNE2, IVL, RSPH4A, NRG4, AKAP12, ANXA13, LCE3E, HCAR3, VN1R1, RPTN, KRT6B, SLK, ABCB1, HTR2A, PTHLH, PPIP5K2, DDX60, ISY1-RAB43, CYSRT1, CP, PPP4R4, UNC5C, KCNIP4, SPATA17, SYT7, SAA1, FBXO43, SPINK6, ZFYVE16, CWF19L2, ADH4, CHML, GPR21, NCCRP1, C8orf74, FRA10AC1, GLYATL3, NR5A1, LGALS7, ANKRD26, NOTCH3, CD2AP, SLC7A2, LYNX1-SLURP2, GAS2L2, ANKRD1, IL15, ACRV1, RICTOR, LMAN1L, NEGR1, TUBAL3, CYP2J2, LRRC26, SLC28A3, RASGRF1, LCA5, SMC3, HAVCR1, DCC, DGKH, OR2AG1, SLC5A10, NBEA, LRRN3, CARD18, GPR158, TEX55, VWA1, CACNG4, OR10A4, CCP110, MCTP1, TSPYL6, EVI2B, ZNF638, CLDN10, LHX5, SLC5A1, KLHL33, TAS2R10, DEFB131B, SYNE1, SLFN5, DMTF1, RIF1, HTR3A, SPRR2A, DSG1, ADH1A, KRTDAP, MMP19, BRCA1, XIRP1, OTOGL, ZNF254, CST6, FLG, BOD1L1, TMTC3, ABCA6, SATB1, MAMDC2, CEP83, PRR16, KRT17, AKAP5, MIA, UTRN, GRIN3A, APBB1IP, LRTM3, CASP14, OLFM2, HLTF, ZC2HC1A, ABCA8, POU3F1, CDH16, MEIOC, CD226, TP53AIP1, KLHL41, INSL6, KCNK7, ASB14, GNRHR, MARCOL, KCNJ16, SOS1, CCPG1, CFAP69, ATP8B2, RHOB, ABI3BP, RBBP6, KIF3A, FOXP2, ENDOU, KLK12, TENM2, DGKK, RBBP8NL, GRIN1, PRPH, TMEM45B, SPZ1, CCDC88A, WASHC4, FGF22, TAS2R5, GLIPR1L1, FABP2, SACK1C, CPE, RASGRP1, VEGFD, ELF5, CELF2, GRIN2B, RGPD1, GPR52, PCSK4, OR1N1, SENP7, KLK1, KCNMB2, ROCK2, KLK11, KANTR, EID3, TMEFF2, CEP170, KCNV2, SOX2, CPB2, TFPI2, S100A7A, ZNF680, KANSL1L, TEK, CAPS2, FILIP1, LRRC69, LYPD3, CALHM1, CCDC82, CCDC112, KBTBD11, CNFN, SPATA1, FAM111B, SSX2IP, CWH43, A1CF, HHIP, ZDHHC17, GDF7, ZNF493, GAST, VCAN, C17orf78, SLC12A1, ABLIM2, DEFB1, RAB11FIP2, ADCY1, COL16A1, CLEC2D, TAS2R46, SLITRK1, QPCT, TPTEP2-CSNK1E, CEP128, UFL1, CRYBG3, LARP7, LIPN, TEX29, SHPRH, MAB21L2, TRIM9, MUSK, MYBPC1, CERKL, ANGPTL4, PPIG, SLC10A5, SLC9C1, IFT81, YY2, OR10V1, ZNF268, ADRA1B, FABP5, ETAA1, LRTM1, C11orf65, MILR1, ECT2L, RGPD2, ASIC3, FAM184A, TG, KCNJ6, GOLGA4, GPR135, OAS2, KIRREL3, IL1RAPL1, FRRS1L, DOCK10, ISLR, TNC, ZMYM1, MICU3, NIPSNAP3B, GJB6, HELLS, SPMIP3, LIG4, COL4A1, ACSM6, ATP11C, ARHGAP29, TLR6, PLN, TAS2R50, CNTLN, ZBTB20, KMO, ZC3H13, LRRD1, BDP1, ASPM, MINAR1, NXPE4, PATE2, CLCA4, CCDC186, KCNC3, EPPK1, CATSPERE, MAK

Column: 10753_2025_2353_MOESM3_ESM.xlsx-Table_S3-Unnamed_2
Genes (1316): KANSL1L, KIF14, STXBP6, OLFM1, CENPF, CFAP99, ANKRD36B, LRRC39, RPGRIP1, ART4, CEACAM5, ACADM, TM7SF2, GABRB1, LIG4, ATP8A1, GPR22, DOCK10, RPTN, MEIOC, DNM3, RHOB, MSTN, SMC6, STAR, PZP, HAS3, ANKRD40CL, RICTOR, DHRS3, OTOGL, MYEF2, KLF12, PKD2L2, CD160, OVCH2, PGLYRP4, ADAMTS17, IL36RN, HCAR1, CNFN, ZNF644, RUNDC3B, EPPK1, RAB40AL, ANGPTL3, CREB3L1, ABTB3, CPE, C4orf17, NCCRP1, SLC10A6, PREX1, MICU3, TMF1, ZNF605, SYCP2, RGPD4, MT1G, CENPK, SERPINB4, CFAP44, SLCO4C1, STX19, TMEM191B, GRIN2B, CYP2C18, KRT3, PRG4, TAS2R14, ADAMTS9, VWA1, TNC, SATB1, ANKRD2, THOC2, ABCA5, SYNE1, GABRR2, ST6GALNAC5, OR5P3, VGLL3, PCDH9, CCDC38, DLL3, SETX, CLDN10, OR52B2, SEMA6D, CEP85L, SLC19A3, CKMT2, IFT80, MARCHF1, NTRK2, HCAR3, USP53, USH2A, ATP8B2, THEM5, ECM1, MNS1, HACD4, CEP135, DUS4L-BCAP29, GALNTL6, IGIP, MMP9, KIF21A, ISLR, LZTS1, NEK1, ROCK2, GNRH1, HIC1, CP, CPLANE1, GJB2, CFH, MYBPC1, ANKRD26, COL4A1, CCDC144A, PMP2, VEPH1, TAS2R46, NFAT5, FGL2, PJVK, PRPF40A, CCP110, BRIP1, S100A12, FLG2, IFT74, IGSF11, TRPC5, ZMYM1, CRCT1, CST6, DEFB108B, CCL22, ADAM12, EXOC5, TBC1D19, GSDMA, SLTM, ZC3H12C, SLC28A3, HOPX, NANOGP8, KRT6C, RARB, DNAJC15, FYB1, GALNT12, NEURL3, CRYAB, ROCK1, IVL, CDH16, KRT17, ZNF678, DLX1, ZNF254, CFAP69, SPRR2D, ZIC5, C8orf74, AXIN2, SPZ1, KRT80, C10orf62, REL, SPRR2A, SPRR1A, FST, CCRL2, TAFA2, POLK, OR5P2, IL6ST, CFAP418, GSN, PDE5A, RDH12, CTSS, EYS, OR2D2, SLCO1B3, CKAP2, HSPB8, ZFPM2, COCH, ZNF37A, MKI67, PLN, ZNF33A, MAB21L1, SLC16A7, CSPP1, ANKRD36C, KCTD4, MCF2, EVI2B, TRIM9, PADI1, KRT79, XKRX, ABCA10, ZNF480, ZAP70, PCDHGA1, FMO5, ACP3, ATR, CFAP206, ANKRD36, ADAM22, TSPYL6, NEGR1, EID3, GJA3, GPR151, CHD1, C11orf65, CACNB4, ENPP1, CAMK4, POU2AF1, AKAP9, CADM4, USP16, ZBTB7C, LIPG, ZNF708, BTBD8, SUMO4, ABCF2-H2BK1, PRR9, CUL5, TNFSF15, EEA1, SMPD3, MAB21L2, ZNF662, SLURP1, TEX15, LIPM, NBEAL1, PLA2G4E, ANKDD1B, CCDC14, HAVCR1, TMEM130, CXCL14, QPCT, KRR1, PIK3CA, RCSD1, SDR42E2, IL36G, PCDHB16, ADRA1B, ATP11C, ACRV1, ADCY10, NEFL, NFATC2, SOCS3, GNA14, RAB40A, RESF1, ZGRF1, PLA2G4B, AARD, PTAR1, WASHC4, TMEM156, P4HA3, SOCS1, VSIG10L, C6orf163, SYCP3, KCNJ16, GLIS3, DGKH, FBXO43, NOD2, TMEM45A, RIF1, RRAGD, TMEFF2, NIPAL4, MYH14, DLEU7, CHD9, SPINK7, MYRIP, ABLIM2, KTN1, NPR1, SPRR1B, DST, PRSS51, LRTM3, DGAT2, FAM171A2, CSF2RB, RAPGEF4, KLK1, SPEF2, RASAL1, RASSF8, LIPN, GPR21, CHML, HSPA1B, GJB6, UMAD1, C21orf140, APOBEC2, CENPE, CBARP, SLURP2, PLGLB1, CBLB, KRT10, RGS17, HSPA6, ZNF148, LCORL, KLRC3, KIF27, CCDC146, AKAP12, PCSK4, SHISA2, RO60, SHPRH, SACS, CENPC, ECM2, CCL21, ANKUB1, GPR158, RIMS2, SOX2, OSBPL8, TAS2R3, HECTD2, HDX, TAS2R60, THSD7A, TAS2R41, OR10A4, ZBTB20, NIPSNAP3B, HAL, GRIN1, SEMA3A, KIF20B, SLC25A21, CFAP210, ALOX12B, MAOB, TTLL7, APOL4, TDRD6, MOB1B, TAS2R5, PRH1, SLC35A3, KLK11, COL4A2, PGAP1, SAMD9, COL16A1, MYOZ2, PTPRN2, LRTM1, RBP7, C17orf78, HRK, RGPD3, KRT20, CYSRT1, GOLGA6L9, LRRC7, TRIM72, IFI6, ENTREP2, CD22, EGR3, TRMT13, LTB, BNIPL, LRRC26, CATSPERE, NBEA, ZNF92, CAVIN2, GPRC5B, PRH2, KLHL41, ACKR4, MMP19, PPARGC1A, B3GAT2, DDX60, RAET1L, FAT3, HTR2B, LRFN1, METRNL, PGLYRP3, TPTEP2-CSNK1E, BRCA2, APCDD1L, NXPE1, N4BP2L2, PHIP, NRG4, TTC39A, OR2B2, SCN9A, ACSM6, GDF7, RBMS3, PCGF5, VEGFD, SLC9C1, ZNF680, TRIP11, PP2D1, FAM111B, TLE6, FRA10AC1, PDGFD, XIRP1, MEIOSIN, ABHD12B, MAP9, C3orf49, PPIG, OR10A3, SPMAP2, KALRN, PHACTR3, TBC1D32, KLRB1, KRT16, GLYATL3, B4GALNT3, KCNC3, ADAMTSL3, PIK3C2A, DOCK11, LGALS7B, LARP7, ADGRF1, IKZF2, NEK10, TEK, SACK1C, NEMF, LRRTM2, COLEC10, BRD10, TENM2, OR2C1, TERB1, ETNK1, AASS, APC, GPNMB, DEFB1, GYPB, FGF22, KRT1, IL1RAPL1, ALK, LRRC3, DNAJB14, ZNF638, CCPG1, VPS13C, PNPLA1, TAS2R10, SPATA1, OR52W1, PUS7L, CTNNA3, ASPN, FLG, OR2AG1, PCLO, KIAA0825, CD302, MAMDC2, TM6SF1, RASD1, SIRPB2, LCNL1, ATP10B, DCC, KNL1, CARD18, RGPD2, POU5F2, ZNF721, PLBD1, TECTB, SORBS2, PLA2R1, RNF217, ZC2HC1B, BHMT, DUSP4, CCDC3, GLRA2, SMC5, ABCA13, MIPOL1, LRRIQ3, ZBTB10, SOX6, ARHGAP5, CNTLN, FA2H, MMP3, TLR6, SMCHD1, SEZ6L2, SLFN5, LYPD3, GNRHR, RHOXF2, CELF2, RASGRP1, MKLN1, PTCHD4, LTN1, ALCAM, S100A7A, GPR135, CHRDL2, SAXO2, ERBB4, RRAD, PCDHA10, FILIP1, KCNMB2, PTHLH, ZC3H13, GHR, CEP126, RANBP17, SPINK5, GCSAM, SLC7A2, N4BP2L1, LYNX1-SLURP2, LRRN3, CCDC73, PCDHGB7, ARL5B, CEP162, CPHXL, BBX, PRR36, OR6J1, ALX4, ABCA8, DIAPH2, ABCA6, KIF6, PLCB4, SMAD6, DIO1, OMG, C2CD4A, MARCKSL1, ISY1-RAB43, TM4SF20, FOXP2, IFIT1B, FAM153A, IFI44L, TMTC3, CHST9, ZNF334, LRRC19, TAS2R31, SHOX2, PPP4R4, MANEA, DGKK, SPRR3, FSD1L, SHISA9, CPA5, TACR1, KRABD5, ANKRD20A1, CFAP58, TUT4, NEFM, L1CAM, HHIP, MIA, SMC2, OR10A2, ELF5, KCNJ13, ADAMTS16, GRIN3A, ENO4, THBS1, PLGLB2, EGFL7, MINDY2, TEX29, CLCA2, ZNF257, OR5K2, CPM, DNAJC13, SLC22A2, ZNF654, CASP14, WDR17, MATK, LORICRIN, SMOC1, PDE4D, MYT1, SCAF11, ZNF660, ARC, PROX2, BAZ2B, WBP2NL, ACKR2, LEMD1, EFCAB13, CHODL, GRIK1, NEMP2, SLC7A11, HEYL, TMPRSS2, KRT6B, TG, A2ML1, COL6A6, NXPE4, ADRA2B, VWA5B2, AKAP11, ALDOB, RSPH4A, RBBP8NL, NR4A3, A1CF, CEP295, RAB11FIP2, DDR2, KLK14, ADAM19, PTPN13, KCNK7, HNF4G, SLC44A5, UFL1, KLRK1, TAS2R8, FAM171B, CYP4F22, DSC1, MAPK10, LRRN1, TBX10, ID2, RASGRF1, KCNQ5, LIN7B, MCAM, ALDH3B2, FPGT-TNNI3K, ESF1, FILIP1L, B3GALT2, CLCA4, CFAP47, PMP22, MCTP1, BLTP1, TTN, ZNF326, SLC1A6, DEFB131B, LGALS7, CALHM1, PATE2, SDR16C5, OMD, ZDBF2, FRRS1L, GLIPR1L1, SLFN12, PRPH, NIN, KANTR, GYPE, OSR1, NRCAM, PRDM1, TDO2, ZC2HC1A, CNTRL, LCA5, GOLGA7B, IGSF8, CRISPLD2, CORIN, SRGN, HTR2A, ZNF292, IFNK, SPOCK2, CCDC181, NEXN, CSMD2, GOLGA8O, SLIT3, ATP12A, ANGPTL1, CALML5, SLC4A10, ZNF268, KRT12, EBF4, SOS1, NME9, LCE3E, ZNF493, SHOC1, POLQ, DRC8, USP50, GRIA3, AKAP6, LDHAL6A, MME, LRG1, PRSS48, TNNT1, NKTR, VPS13A, CEP350, TAS2R50, ATAD5, TEX35, TRPM7, IMPG1, FER, FSIP2, SLC38A11, SLC6A2, ASPM, AHI1, SPRR2G, CPLX3, CPT1C, TAS2R43, COL21A1, OTULINL, SLC6A20, ZNF624, FGF14, SLC12A1, WEE2, KCNMB1, DENND1B, ZNF91, AADACL2, DOCK8, HELLS, MYSM1, KIF18A, PANX2, EPS8, BRWD3, OR10A5, SULT1E1, CCDC186, ICE1, CRNN, DMXL2, SASS6, ARHGEF38, SCRG1, FFAR2, C2CD4C, CYP3A43, STXBP4, TAS2R20, CDK6, PPFIA3, NKAIN2, DDI1, OR2AG2, HLTF, GOLGA4, GAS7, TRIM23, IGLL5, SLF1, KLK5, SLC2A10, TAS2R4, CWF19L2, ANGPTL4, ABI3BP, MARCOL, EMP3, RSF1, NOSTRIN, PMCH, PRB3, SAMD9L, SREK1, CYP3A7, CDK5R1, PLEKHH2, CHRM5, ADH4, IL15, MAB21L4, ANGPT1, DCLK1, NAIP, ZNF518A, PTPRQ, IRGM, OGFRL1, ABCA9, CD2AP, AZGP1, LMAN1L, DCAF4L1, CLEC1A, CAMP, BCL2L14, RNF208, LYRM7, ARG1, DPP4, IL22RA2, PLA2G4F, BRWD1, TUBB2B, FNBP1L, KATNAL1, STAG2, NPAT, TPPP3, ZEB2, ARL13B, RHOXF2B, EVI2A, DEPDC1, LRRC34, KRT6A, GAST, MX2, CCDC88A, DMKN, SERPINB3, NEK5, CYP2J2, CEP290, LEP, SPTSSB, PDC, CCDC18, MIS18BP1, OR10A6, COBLL1, SLC10A5, ZNF214, ATOH7, KRT36, MGAM2, CAPS2, ATRX, GRID1, PSIP1, ENDOU, ZFC3H1, TRPV3, AMY2B, COL18A1, TMEM45B, SLC16A12, HSPA1A, LRRIQ1, PI3, UPK1B, FOXD4L5, ZNF519, LUZP2, PIBF1, KCNMB3, KLRC2, SPDYE18, DEK, KRT78, NIPBL, NLRP10, GPR82, TUBB2A, CEP152, BRCA1, ADCY1, FABP5, LYPD2, LRRC49, L1TD1, ACER1, MAK, ZDHHC21, SLITRK1, APLP1, CR1L, KCNV2, ZNF182, KCNJ6, RBM25, CFAP91, FNDC1, KMO, KRTAP2-3, HTR3A, KPRP, KIF3A, OR6A2, IRAK1BP1, RTN4RL1, MEX3B, ENO2, FAM184A, GIPC2, MAG, ERBIN, ANKRD1, OAS2, OR7C1, TXLNB, RANBP2, BAALC, C2CD5, GK3, KRTDAP, KLHDC1, SHISAL2B, PHF3, ERCC6L2, CCDC171, RASGRP4, SENP6, SCLT1, SYTL2, JMJD1C, LACC1, PLEKHG1, FGF1, MYO16, GSDMC, TOP2B, TPH1, SPINK6, ESCO1, BPIFC, ECT2L, UACA, SSC5D, CDC42BPA, NFIA, USP34, KCNIP4, IRF7, ATP2B1, OR1N1, DUSP6, RB1CC1, TTC21B, GRAMD1B, PLXNC1, IRAK3, MAP3K19, GEN1, ZNF431, LHX5, CCDC196, RFX3, GCC2, TRIM61, PRR4, SMC3, CYFIP2, DMXL1, PPIP5K2, KRT39, GJD3, TUBAL3, HMGN5, HOOK1, HSD3B7, CTAGE9, SUSD4, SRPX2, ETAA1, DMTF1, TAS2R7, RBBP6, FREM3, LPA, JUNB, KLK12, IFI27, PCM1, CD36, LRP2BP, SBSN, BCAT1, KRT222, KRT75, IFNE, SPRR2B, SPRR2E, MUC5AC, TAS2R30, SLC29A4, FGF2, BIRC3, MAF, GPR101, CPB2, AKAP5, CYP8B1, STXBP5L, SYNE2, SLC38A4, IGFL1, C1QL3, GAS2L2, ATOSA, N4BP2, SEMA6A, TNFRSF11A, SENP7, ANXA13, EDNRB, ZDHHC17, CWH43, WFDC5, TYRP1, S1PR2, CIP2A, KCNRG, LMO3, DLX5, ARID4B, PACSIN1, CERKL, RAD50, ADAMTS14, PSG11, OR10V1, PARM1, KBTBD11, PDE11A, DOP1A, AQP11, DEGS2, FABP2, ZFYVE16, EFNA3, PRSS37, MBNL3, POU3F1, PCARE, CERS3, REV3L, JAK2, KRT2, ZNF107, DNAJC2, B4GALT6, ZNF141, BCLAF1, TAS2R19, ADH1A, KCNT2, RGPD1, PRSS3, MRC2, CASP8AP2, ZNF117, GRIA4, ASB14, EGF, NAT2, TMEM106B, USP45, S100A9, CIDEB, KPNA5, XRN1, IGSF10, CCDC112, CEP128, STK31, ANKRD12, SDR9C7, ATM, FRK, SYT2, TERT, YY2, CGNL1, HPGDS, RASSF6, KRT15, PLCB1, ASIC2, TSPAN10, APOBEC4, PCDH15, CDH8, GPR68, HEPHL1, ODF2L, GULP1, PRDM6, MYO1A, CLOCK, ABCC9, RTKN2, KMT2E, SSX2IP, SPAAR, FAM89A, NID1, SMIM43, CHIC1, CCDC82, UTRN, LRRC69, GRM3, RASGRP3, CEP83, UNC5C, OGN, IL17RD, KRT9, CMYA5, SLC25A36, SLC25A2, PEX5L, CEP170, SLC5A10, CACNB2, MINAR1, VCAN, MUC15, NSRP1, PRR16, ARID4A, PIP5K1B, BOD1L1, SYT7, SPATA17, PRSS23, LYNX1, BHMT2, CERS4, TAS2R13, KIF5B, CCDC192, TP53AIP1, SMC4, DNAH11, RUBCNL, OLFM2, RNF148, SLC5A1, CD226, DCUN1D1, LRIT3, CPAMD8, FANCM, ZNF33B, ZNF441, LCE3D, MILR1, F2R, IL32, FAR1, SEPTIN5, MUSK, APBB1IP, NOTCH3, SULT2B1, HEATR9, C1orf162, GPR52, RRH, GCM2, NHSL2, INSL6, TFPI2, COL10A1, BDP1, DYNC2H1, ABCD2, LY6G6C, ZBTB41, C18orf54, ARHGAP29, IFT81, UGGT2, EPHA6, SFRP5, FRMPD1, LRRCC1, GOLGB1, KRT14, ABCB1, DPYSL4, IFITM1, MTMR7, MYO9A, COL5A3, SGO2, TMTC1, IL7, CREG2, RBM41, EIF5B, PLEKHA5, TPR, KLHL33, HES5, CC2D2B, TAS2R9, MUC19, INPP4B, MPDZ, CCM2L, FIBCD1, KIRREL3, CHI3L1, CCDC158, HMMR, C1orf146, PRICKLE2, CLDN20, SPMIP3, SERPINA10, CRYBG3, ASIC3, MALL, BOLL, VN1R1, DAGLA, POF1B, SYNGR1, LRRD1, TMEM86B, DZIP3, CAPNS2, PHF20L1, PTBP2, NR5A1, CLEC2D, GLRA1, FOXD4L4, CIBAR1, CACNG4, SMARCAD1, NANOG, TEX55, PGF, SLK, TRPM3, LGALS4, MMS22L, DSG1, EYA4, MAL, LSMEM1, SAA1, GALNT13, ZNF267, S100A8, SKIC3, ICA1L, TEX9, TUBB3, POU5F1B, CACNA2D3, CWC22, ADAM20
